Paper: PMC5354519
Source: Rummagene, which extracts columns of genes from supplementary tables. Genes are given as human symbols even where the study used another organism, and not in the table's order.

Column: elife-20444.nxml--unique_peptides
Caption: cells, immunoprecipitated and mass spectrometry used to interrogate protein complex composition (Figure 5A and **Table 2**)  Proteomic analysis of SOCS5 immunoprecipitates.DOI: http://dx.doi.org/10.7554/eLife.20444.012Gene namesPIK3R2PIK3R1PIK3CBSOCS5CUL5RNF7TCEB1TCEB2
Genes (8): CUL5, ELOB, ELOC, PIK3CB, PIK3R1, PIK3R2, RNF7, SOCS5
